Paper: PMC8481269
Source: Rummagene, which extracts columns of genes from supplementary tables. Genes are given as human symbols even where the study used another organism, and not in the table's order.

Column: 41419_2021_4167_MOESM7_ESM.docx-0-Gene
Caption: (Vazyme) on StepOnePlus real-time PCR system (ABI). The primers used were shown in Table **S2**  Table S2
Genes (7): ICAM1, NFATC1, MYLK, EHD1, CHD1L, BIRC2, SDC4
